Paper: PMC8338889 (part 1 of 4)
Source: Rummagene, which extracts columns of genes from supplementary tables. Genes are given as human symbols even where the study used another organism, and not in the table's order.

Column: can-21-0791_supplementary_table_11_suppst11.xlsx-Supp_Table_11-LeftGeneSymbol
Caption: Click here for additional data file
Genes (2415): A4GALT, AAMDC, ABCA13, ABCA2, ABCB6, ABCB7, ABCB9, ABCC1, ABL1, ABL2, ABR, ACACA, ACACB, ACBD6, ACER3, ACIN1, ACLY, ACOT7, ACOT8, ACP6, ACSL3, ACSS1, ACSS2, ACTMAP, ACTN4, ACVR1B, ADAM22, ADAM9, ADAMTS19, ADAMTS20, ADAP1, ADGRF3, ADGRG5, ADGRG6, ADGRL3, ADGRV1, ADNP, ADORA2B, AEBP2, AFAP1, AFAP1L2, AFF1, AFF4, AFG2B, AFG3L2, AFMID, AGAP1, AGAP2, AGAP3, AGBL4, AGFG1, AGMO, AGO2, AGPAT3, AGPAT5, AGPS, AHCYL1, AIFM2, AIMP1, AKAP1, AKAP13, AKT3, ALDOA, ALG6, ALG9, AMBRA1, AMER1, AMOTL1, ANAPC1, ANAPC4, ANKHD1, ANKRD11, ANKRD12, ANKRD13A, ANKRD13C, ANKRD26, ANKRD27, ANKRD28, ANKRD40, ANKRD46, ANKS1A, ANO6, ANO8, ANP32A, ANP32E, ANTXR2, ANXA11, ANXA3, AP1G1, AP2A1, AP3D1, AP4S1, APBA1, APBA2, APOLD1, APP, APTX, ARB2A, ARFGEF1, ARFGEF2, ARHGAP10, ARHGAP21, ARHGAP23, ARHGAP26, ARHGAP29, ARHGAP32, ARHGAP35, ARHGAP4, ARHGAP42, ARHGAP5, ARHGEF10, ARHGEF10L, ARHGEF12, ARHGEF2, ARHGEF3, ARHGEF7, ARID1A, ARID1B, ARID2, ARID3A, ARID4A, ARID4B, ARID5B, ARIH2, ARK2N, ARL13B, ARL15, ARL8B, ARMC6, ARMC7, ARMC9, ARMH3, ARPC1A, ARPC1B, ARPC4, ARPP19, ARRB1, ASAP1, ASCC1, ASH1L, ASPH, ASPSCR1, ASXL2, ATAD2, ATAD2B, ATAD5, ATE1, ATF1, ATF3, ATF6B, ATF7, ATF7IP, ATG13, ATG16L1, ATG7, ATM, ATOX1, ATP11A, ATP13A3, ATP1A1, ATP2A2, ATP2B2, ATP2C1, ATP5F1B, ATP5MF, ATP6V0D1, ATP6V1C1, ATP6V1E1, ATR, ATRN, ATRX, ATXN10, ATXN1L, ATXN2, ATXN3, ATXN7L3, AUP1, AURKA, AXL, AZIN1, B4GALNT1, B4GALT1, B4GALT5, B9D1, BABAM2, BACH1, BACH2, BAG6, BAHD1, BAIAP2, BAIAP2L1, BANP, BAZ2A, BBX, BCAP31, BCAR3, BCAS3, BCAS4, BCAT1, BCAT2, BCL2, BCL2L13, BCL7A, BCR, BDNF, BEST3, BHLHE40, BICD1, BICDL1, BICRA, BIRC6, BLTP2, BLVRA, BMI1, BMPR2, BOLA2, BOP1, BORCS5, BPTF, BRCA2, BRD1, BRD4, BRD8, BRI3, BRWD1, BRWD3, BTBD10, BTBD7, BUD23, C11orf24, C11orf58, C12orf56, C17orf113, C1orf159, C1orf52, C21orf58, C22orf39, C2CD2, C2CD3, C2orf69, C2orf92, C3, C5orf24, CA5A, CAB39, CABIN1, CABLES2, CACHD1, CACNA2D3, CAD, CAMK1D, CAMK2G, CAMKK2, CAMKMT, CAMSAP1, CAMSAP2, CAND1, CAPN1, CAPN15, CAPRIN2, CAPS2, CAPZA2, CAPZB, CARHSP1, CARM1, CASP9, CBL, CBLC, CBX5, CCAR2, CCDC12, CCDC149, CCDC171, CCDC57, CCDC6, CCDC88A, CCDC88C, CCDC91, CCDC97, CCNA2, CCND3, CCNE2, CCNK, CCNL2, CCNT1, CCPG1, CCS, CCSER1, CCT2, CCT6A, CCZ1, CD151, CD22, CD44, CD47, CD63, CD68, CD82, CD9, CD99, CDC123, CDC20, CDC37, CDC37L1, CDC42, CDC42SE2, CDC5L, CDCA5, CDCA7L, CDCA8, CDH13, CDH3, CDK11A, CDK14, CDK15, CDK17, CDK2AP1, CDK5RAP2, CDK7, CDK8, CDKAL1, CDKN2A, CELF1, CELF2, CENPM, CENPT, CENPU, CENPX, CEP112, CEP128, CEP135, CEP170B, CEP250, CEP290, CEP350, CEP43, CEP83, CEP89, CFAP54, CFAP69, CFI, CGNL1, CHCHD3, CHD2, CHD3, CHD6, CHD7, CHEK2, CHFR, CHKA, CHLSN, CHMP1A, CHMP2B, CHMP4B, CHMP6, CHP1, CHRNB1, CHST11, CIITA, CIRBP, CIT, CIZ1, CKAP5, CKS2, CLASP1, CLASRP, CLEC16A, CLIC4, CLIP1, CLIP2, CLIP4, CLK1, CLN8, CLPTM1L, CLPX, CLTC, CLYBL, CMIP, CMTM4, CNBP, CNGA1, CNIH1, CNIH3, CNN2, CNNM4, CNOT1, CNOT2, CNOT6, CNOT7, CNOT9, CNTNAP2, COG3, COG5, COL12A1, COL22A1, COL24A1, COL5A1, COL6A2, COPA, COPS2, COQ10B, COQ5, COQ8A, CORO1B, CORO1C, CORO2B, CORO7, COX10, COX16, CPE, CPEB2, CPEB3, CPM, CPNE1, CPNE2, CPNE8, CPSF3, CPSF6, CRACR2A, CRADD, CRAMP1, CREB1, CREB3L1, CREBBP, CREBL2, CRIM1, CRK, CRKL, CRLF3, CRTC1, CRTC3, CRYBG1, CSAD, CSDE1, CSE1L, CSMD2, CSNK1D, CSNK1G2, CSTF3, CTBP2, CTBS, CTCF, CTDNEP1, CTDSP1, CTDSP2, CTNNA1, CTNNB1, CTNNBL1, CTNND1, CTSC, CTSZ, CTTN, CUL1, CUL3, CUL4A, CUX1, CWC25, CYB5B, CYBC1, CYFIP1, CYFIP2, CYLD, CYP7B1, CYSTM1, CYTH1, DAB1, DACH1, DACH2, DAGLB, DAXX, DBI, DBT, DCAF1, DCAF13, DCAF7, DCAF8, DCAKD, DCBLD2, DCDC2, DCTN2, DCUN1D1, DDA1, DDAH1, DDR1, DDT, DDTL, DDX10, DDX11, DDX39B, DDX46, DDX50, DDX52, DDX55, DDX59, DDX6, DEDD, DENND1A, DENND2C, DENND4A, DENND4B, DENND5B, DEPDC1B, DERA, DEXI, DGCR2, DGCR8, DHCR24, DHRS7B, DHX16, DHX34, DHX35, DHX37, DHX38, DIAPH3, DIP2A, DIP2B, DIP2C, DLC1, DLG1, DNAAF11, DNAAF9, DNAH1, DNAH10, DNAH14, DNAJC11, DNAJC13, DNAJC2, DNAJC3, DNAJC6, DNAJC7, DNAJC8, DNM1L, DNM3, DNTTIP2, DOCK1, DOCK4, DOK6, DPH1, DPH5, DPM1, DPM2, DPP3, DPP8, DRC11, DRC9, DSCAM, DSE, DST, DTL, DTX2, DUS1L, DUS2, DUSP22, DVL1, DYNC1LI1, DYNC1LI2, DYNC2H1, DYNC2I1, DYRK1A, DYRK2, DZIP1L, E2F3, E2F5, EARS2, EBF4, ECE1, ECPAS, EDC3, EDEM2, EDF1, EEA1, EED, EEF1AKMT3, EEF1B2, EEF2, EEIG1, EEPD1, EFCAB3, EFHD1, EFHD2, EFNA4, EFTUD2, EGFR, EGLN2, EHBP1, EHD1, EHF, EHMT1, EIF2AK2, EIF2AK3, EIF2B1, EIF3A, EIF3C, EIF3D, EIF3G, EIF3H, EIF3J, EIF3K, EIF3L, EIF4H, EIF5A, ELAVL1, ELF1, ELF2, ELF4, ELFN2, ELL, ELOVL5, ELP1, ELP2, ELP6, EMC1, EMG1, EMILIN2, EML1, EML4, EML5, EMP2, EMSY, ENAH, ENO1, ENOSF1, ENPEP, ENSA, ENTPD4, EOGT, EP300, EP400, EPAS1, EPB41L1, EPB41L4B, EPG5, EPHA2, EPHB2, EPN2, EPS15L1, EPS8, ERBB2, ERC1, ERGIC2, ERLEC1, ERN1, ESR1, ESRRA, ETFA, ETHE1, ETV6, EVPL, EWSR1, EXD3, EXOC2, EXOC4, EXOC6B, EXOSC1, EXOSC10, EXOSC3, EXT1, EXT2, EXTL3, EYA3, EZH1, EZH2, FAABTP, FADD, FAF1, FAF2, FAM107B, FAM117A, FAM133B, FAM168A, FAM171A2, FAM193A, FAM222A, FAM222B, FAM228B, FAM24B, FAM53A, FAM76B, FAM91A1, FANCA, FANCC, FANCD2, FANCI, FANCM, FAR1, FARP2, FARS2, FARSA, FASN, FAT2, FAXC, FBN2, FBRS, FBRSL1, FBXL12, FBXL20, FBXL7, FBXO22, FBXO34, FBXO42, FBXW11, FBXW4, FBXW7, FCHO1, FCHSD2, FDFT1, FGF19, FGFR2, FGFR3, FH, FHIP1B, FHOD3, FKBP1A, FKBP2, FKBP9, FKTN, FLNA, FLNB, FLOT2, FLVCR1, FLVCR2, FMN1, FMN2, FMNL1, FMNL2, FN3KRP, FNBP1L, FNDC3B, FNIP1, FOCAD, FOXJ3, FOXO3, FOXP1, FOXP2, FPGT, FRA10AC1, FRAS1, FREM1, FRK, FRMD5, FRMD8, FRS2, FRY, FRYL, FSD1, FTO, FUBP1, FUCA1, FUS, FUT8, FUZ, FYCO1, G2E3, G3BP2, GAB3, GABBR1, GALNT13, GALNT18, GALNT7, GALNT8, GAPDH, GAPVD1, GAREM1, GAREM2, GAS2L3, GAS6, GATA6, GATAD2B, GATD3, GBE1, GBF1, GBP2, GCLM, GCN1, GDPD5, GIGYF2, GINS1, GLCE, GLE1, GLG1, GLI3, GLIPR1, GLYR1, GMCL1, GMDS, GMEB1, GMEB2, GMFG, GMIP, GMPS, GNA11, GNA12, GNAI1, GNAI2, GNAQ, GNPTAB, GNS, GOLGA3, GOLGA4, GOLGB1, GOLM2, GOLPH3, GOPC, GORASP2, GOSR1, GOSR2, GPALPP1, GPATCH1, GPATCH8, GPBP1L1, GPC4, GPC6, GPHN, GPN1, GPR173, GPR180, GPR39, GPRIN3, GPSM2, GRAMD1B, GRAMD2A, GRAMD4, GRB14, GRB2, GREB1L, GRIP1, GRIPAP1, GRK2, GRK3, GRK4, GRK5, GRWD1, GSK3A, GSK3B, GSR, GSTP1, GTF2A1, GTF2B, GTF2I, GTF3C2, GVQW3, GYPC, HACD2, HAGH, HAT1, HDAC1, HDAC2, HDAC4, HDAC5, HDAC7, HDAC8, HDGF, HDIP1, HEATR5A, HECTD1, HEG1, HELLS, HELZ, HEPH, HERC1, HGSNAT, HIBADH, HIBCH, HIF1A, HINT3, HIP1, HIRA, HIVEP3, HJURP, HK3, HLTF, HM13, HMBOX1, HMCES, HMGA2, HMGCR, HMGXB3, HNF4A, HNRNPC, HNRNPD, HNRNPF, HNRNPR, HNRNPUL2, HOOK2, HOOK3, HOXA3, HP1BP3, HPN, HSBP1, HSD17B4, HSDL2, HSF1, HSP90AB1, HSPG2, HUWE1, HYDIN, IAH1, ICAM1, ICAM5, IFT80, IFT88, IGF2BP2, IGF2R, IGH, IGHMBP2, IKBKB, IKBKG, IKZF1, IKZF3, IL17RB, IL4R, IL6ST, IMMP2L, IMMT, INAFM1, INPP4A, INPP4B, INPP5A, INPP5B, INPP5F, INTS1, INTS13, INTS3, INVS, IP6K1, IPO11, IPO7, IPO8, IQCE, IQGAP1, IRAK2, IRF3, IRS2, IST1, ITCH, ITGA6, ITGAV, ITGB4, ITGB6, ITGB8, ITPK1, ITPR1, ITPR3, ITSN2, IVD, JAG2, JAGN1, JAK2, JAKMIP3, JARID2, JCHAIN, JMJD1C, JMY, JPH1, JTB, JUP, KANSL1, KANSL2, KAT5, KAT6B, KCNC2, KCNMB4, KCNN4, KCNS3, KCTD21, KDM2B, KDM4B, KDM4C, KDM4D, KDM5A, KIAA0319L, KIAA0825, KIAA1217, KIAA1671, KIAA1958, KICS2, KIF13B, KIF18B, KIF1B, KIF1C, KIF20B, KIF21A, KIF22, KIF23, KIF26B, KIF3B, KIF5A, KIF5C, KIFC3, KIRREL1, KLC1, KLF3, KLF5, KLHDC10, KLHDC2, KLHL18, KLHL2, KLHL20, KLHL7, KLK5, KMT2A, KMT2B, KMT2C, KMT2E, KMT5B, KNTC1, KPNA1, KPNA6, KPNB1, KRABD5, KRAS, KRIT1, KRT14, KRT19, KRT73, KRT8, KYNU, LACTB, LAMA3, LAMA5, LAMB2, LAMB3, LAMC1, LAMC2, LARGE1, LARP4B, LARS2, LASP1, LATS2, LCLAT1, LCORL, LDLR, LDLRAD3, LEMD3, LENG8, LGALS3BP, LGR4, LHFPL4, LIMA1, LIMD1, LIMK2, LIN52, LIN54, LIN9, LITAF, LIX1L, LLGL1, LLPH, LMAN2, LMF1, LNPEP, LOXL2, LPAR1, LPCAT1, LPIN2, LPP, LRBA, LRCH1, LRIG1, LRIG3, LRMDA, LRP11, LRP5, LRP6, LRR1, LRRC37A2, LRRC40, LRRC41, LRRC8C, LRRFIP1, LRTOMT, LSM12, LSM14A, LTA4H, LTBP2, LTN1, LUC7L, LUZP1, LYN, LYST, MAD1L1, MADD, MAEA, MAGI1, MALRD1, MAML2, MAML3, MAMLD1, MAN2A1, MAN2C1, MAP2K1, MAP2K2, MAP2K3, MAP2K4, MAP2K7, MAP3K1, MAP3K10, MAP3K13, MAP3K20, MAP3K3, MAP3K4, MAP4, MAP4K4, MAP7, MAP7D1, MAP7D3, MAPK1, MAPK15, MAPK6, MAPK8IP3, MAPKAPK2, MAPRE1, MARK1, MARK2, MARK3, MAT2B, MAVS, MB21D2, MBD5, MBNL1, MBOAT2, MCM8, MCOLN1, MDM2, ME1, MEAF6, MECOM, MECP2, MED1, MED13, MED13L, MED20, MED24, MED27, MED29, MEF2D, MEGF6, MEGF8, MELK, MET, METAP1D, METTL16, METTL17, MFSD1, MFSD2A, MGA, MGAT3, MGST1, MIB1, MICAL1, MICAL2, MICALL1, MICALL2, MID1, MID2, MIER3, MIGA1, MINDY3, MINK1, MIOS, MKNK2, MKRN2, MLLT1, MLLT10, MLLT3, MMP16, MNAT1, MND1, MOB1A, MON2, MPDZ, MPHOSPH9, MPRIP, MPZL1, MRC2, MROH1, MRPL21, MRPL22, MRPL3, MRPL33, MRPL45, MRPL48, MRPS10, MRPS14, MRRF, MRTFA, MSH2, MSH5, MSI2, MSRB3, MST1, MTA1, MTAP, MTBP, MTDH, MTF2, MTFMT, MTHFD1L, MTIF2, MTMR1, MTMR3, MTMR9, MTREX, MTRF1, MTSS1, MX1, MXRA8, MYCBP, MYCN, MYEOV, MYH9, MYNN, MYO15B, MYO1D, MYO1E, MYO5A, MYO5C, MYO6, MYO9A, MYO9B, MZT1, NAA10, NAA25, NAALADL2, NADSYN1, NALF1, NANS, NAP1L1, NARS2, NAV1, NAV3, NBAS, NBEAL1, NBEAL2, NBL1, NCAM1, NCAN, NCAPG2, NCBP3, NCEH1, NCLN, NCOA1, NCOA2, NCOA3, NCOA5, NCOA6, NCOA7, NCS1, NDE1, NDEL1, NDOR1, NDST2, NDST3, NDUFAF2, NDUFAF6, NDUFC1, NDUFS4, NEBL, NECAP2, NEDD4, NEGR1, NEK1, NEK6, NEK7, NEMF, NEMP1, NEMP2, NETO2, NEU3, NEURL1, NEURL1B, NEXN, NF1, NFASC, NFAT5, NFE2L1, NFE2L2, NFIA, NFIC, NFIX, NFKBIL1, NFS1, NFX1, NFXL1, NGEF, NGFR, NGRN, NHSL1, NIN, NIPA1, NIPBL, NKD1, NLK, NLRP1, NME2, NME6, NMT2, NOL9, NOMO2, NOP53, NOS1AP, NOTCH2, NOTCH2NLA, NPAT, NPEPPS, NPIPB12, NPLOC4, NPM1, NPRL3, NR1H2, NR2C1, NR2C2, NR6A1, NRCAM, NRDE2, NRP1, NSD1, NSD2, NSMF, NSRP1, NSUN4, NT5C3A, NT5DC1, NTAQ1, NTM, NUBP2, NUCKS1, NUDT2, NUDT3, NUF2, NUMA1, NUMB, NUP107, NUP205, NUP210, NUP214, NUP50, NUP93, NUP98, NUSAP1, NUTF2, NVL, OAZ1, ODC1, ODF2, OLA1, OMA1, OPA3, OS9, OSBPL10, OSBPL1A, OSBPL2, OSBPL5, OSBPL7, OSBPL8, OTUD7A, OXNAD1, OXR1, OXSR1, P2RX5, P2RX6, P4HA1, PABPN1, PACS1, PACSIN1, PACSIN2, PAFAH1B1, PAFAH1B2, PAGR1, PAIP2, PAK1, PAK4, PALLD, PAM16, PAN3, PAPLN, PAPOLA, PARD3, PARN, PARP12, PARP4, PAX3, PAX6, PAX7, PBX3, PBX4, PCBP2, PCGF2, PCGF3, PCMT1, PCNT, PCNX1, PCNX2, PCYT1A, PDAP1, PDCD1LG2, PDCD6, PDE4A, PDE4D, PDE8A, PDHX, PDS5A, PDS5B, PDSS1, PDSS2, PDZD8, PEAK1, PEDS1, PELP1, PEMT, PEX11G, PEX14, PGAP3, PGCKA1, PGM5, PHACTR4, PHAF1, PHF20, PHF20L1, PHF21A, PHF3, PHF8, PHKB, PHLDB1, PHLPP1, PHLPP2, PHPT1, PHRF1, PHTF2, PICALM, PIEZO1, PIGB, PIGG, PIGL, PIK3C2A, PIK3CA, PIK3CB, PIK3R3, PIP4K2A, PIP4K2B, PIP5K1A, PIP5K1C, PITPNA, PITPNM2, PJA2, PKIG, PKLR, PKN1, PKN3, PLA2R1, PLBD1, PLCB4, PLCG1, PLCL2, PLCXD2, PLD3, PLEC, PLEKHF1, PLEKHG2, PLEKHS1, PLGRKT, PLOD2, PLXNA1, PLXNB2, PLXND1, PML, PMP22, PNPLA3, PNPLA7, POFUT1, POFUT2, POFUT3, POGZ, POLA2, POLB, POLE4, POLR2J2, POLR3E, POLR3H, POLRMT, POM121C, POMK, POP1, POU2F1, PPA1, PPARD, PPFIA1, PPFIBP1, PPFIBP2, PPHLN1, PPIA, PPIG, PPIL4, PPM1G, PPM1K, PPOX, PPP1CB, PPP1CC, PPP1R10, PPP1R11, PPP1R12B, PPP1R13L, PPP1R8, PPP2CB, PPP2R1A, PPP2R1B, PPP2R2A, PPP2R3A, PPP2R5E, PPP3CA, PPP3CC, PPP3R1, PPP5C, PPP6R1, PPP6R3, PPTC7, PPWD1, PRDM15, PRDX3, PRELID2, PREP, PREX1, PREX2, PRG4, PRH1, PRIM2, PRKACB, PRKAR1B, PRKAR2A, PRKCE, PRKCH, PRKCI, PRKCZ, PRKD1, PRKD2, PRKRIP1, PRMT1, PRMT2, PRMT2IP, PRMT3, PROCA1, PRPF18, PRPF39, PRPF6, PRPSAP2, PRR14, PRRC2B, PRRG2, PSAT1, PSD3, PSKH1, PSMA1, PSMA3, PSMB10, PSMB2, PSMD7, PSMG1, PSMG2, PTAR1, PTBP2, PTCD1, PTCH1, PTEN, PTGES3, PTGFRN, PTGR3, PTK2, PTP4A2, PTPA, PTPN1, PTPN11, PTPN12, PTPN2, PTPN21, PTPN23, PTPRA, PTPRCAP, PTPRF, PTPRH, PTPRJ, PTPRK, PTPRM, PTPRN2, PTPRR, PUM1, PUM2, PXDN, PXK, PXN, PYGB, PYGO1, PYROXD2, QKI, QPCTL, QSER1, QSOX2, QTGAL, QTMAN, R3HCC1L, R3HDM2, R3HDM4, RAB11B, RAB1A, RAB30, RAB31, RAB3IP, RAB40C, RAB4B, RAB7A, RAB8A, RAB8B, RABEP1, RABGAP1L, RABGEF1, RABL6, RAC1, RAD51B, RAD9A, RAI1, RALA, RALGAPA2, RALGAPB, RALGPS2, RALY, RAMP1, RANBP17, RAP1B, RAP1GDS1, RAPGEF1, RAPGEF2, RAPGEF3, RAPGEF5, RAPGEF6, RARA, RARB, RARG, RARS2, RASA2, RASAL1, RASGRP3, RASSF3, RASSF8, RBL1, RBM12B, RBM14, RBM25, RBM3, RBM4, RBM47, RBM6, RC3H2, RCAN1, RCC1, RCL1, RCOR1, RECQL, RELA, RERE, REV1, RFC1, RFC2, RFT1, RFTN1, RFWD3, RFX3, RFX7, RGS3, RGS5, RHOA, RHOF, RHOG, RHPN2, RIC1, RICTOR, RIMBP2, RIMKLB, RIMS2, RIPK1, RIPK2, RIPOR1, RIT1, RLF, RMC1, RMDN3, RMND1, RNASEH2A, RNF10, RNF103, RNF111, RNF115, RNF121, RNF125, RNF130, RNF135, RNF139, RNF168, RNF169, RNF170, RNF180, RNF182, RNF213, RNF34, RNF4, RNF41, ROCK2, ROR1, RORA, RPA2, RPAP2, RPL13, RPL13A, RPL30, RPL36AL, RPL7L1, RPLP2, RPN2, RPRD1A, RPRD2, RPS11, RPS15, RPS19, RPS24, RPS25, RPS29, RPS3, RPS6KA5, RPS6KB1, RPS6KC1, RPTOR, RRAGA, RREB1, RSBN1L, RSF1, RSPRY1, RSRC1, RTN3, RTN4, RUBCN, RUNX1, RUSC2, RWDD1, RYBP, S100A10, SACS, SAE1, SAMD12, SAMD4B, SAMHD1, SAMM50, SARNP, SASH1, SASS6, SAXO6, SBF2, SCAF11, SCAF4, SCAF8, SCAI, SCAMP2, SCAPER, SCMH1, SCML2, SCYL1, SDC4, SDHA, SDHB, SEC14L2, SEC31A, SEMA3A, SEMA4D, SEMA5B, SEMA6B, SENP2, SENP3, SENP6, SENP7, SERINC3, SERPINE2, SETD2, SETD3, SETDB1, SETMAR, SETX, SF1, SFI1, SFPQ, SFSWAP, SGPL1, SH2B1, SH2B3, SH3KBP1, SH3PXD2A, SHANK2, SHPK, SIK2, SIK3, SIL1, SIN3A, SINHCAF, SIPA1L3, SIRT1, SIRT3, SKA1, SLAIN2, SLC12A2, SLC16A3, SLC16A7, SLC16A9, SLC1A2, SLC20A1, SLC20A2, SLC22A23, SLC23A2, SLC25A26, SLC25A3, SLC25A36, SLC25A42, SLC25A51, SLC26A6, SLC27A5, SLC2A8, SLC30A7, SLC30A9, SLC33A2, SLC35A3, SLC35D2, SLC35D4, SLC35E3, SLC35E4, SLC35F4, SLC37A1, SLC38A1, SLC38A12, SLC38A2, SLC3A2, SLC44A2, SLC49A3, SLC4A4, SLC4A7, SLC6A9, SLC71A2, SLC7A1, SLC7A5, SLC7A6, SLC9A8, SLC9B2, SLCO2B1, SLCO4A1, SLFN11, SLMAP, SLX4IP, SMAP1, SMARCA4, SMARCA5, SMARCB1, SMARCC1, SMCHD1, SMCO4, SMDT1, SMG5, SMG6, SMG9, SMIM12, SMURF1, SMURF2, SMYD2, SNAP25, SNAPC3, SNED1, SNRNP35, SNRNP70, SNRPA1, SNRPD1, SNRPD2, SNRPD3, SNX10, SNX14, SNX19, SNX29, SNX8, SOCS4, SOCS5, SOCS6, SORBS2, SORD, SORL1, SOS1, SOX5, SPA17, SPACA6, SPAG5, SPAG7, SPAG9, SPARC, SPART, SPATA33, SPATS2, SPCS2, SPDYA, SPECC1, SPECC1L, SPEN, SPIDR, SPINT1, SPINT2, SPOP, SPRED1, SPRED2, SPRING1, SPRTN, SPRY4, SPSB2, SPTAN1, SPTBN1, SPTBN2, SPTLC2, SQSTM1, SRC, SRD5A1, SREBF1, SREBF2, SREK1, SRGAP1, SRGAP2, SRM, SRP54, SRP72, SRPK1, SRPK2, SRSF5, SRSF7, SS18, SS18L1, SSBP3, SSH2, SSR2, SSX2IP, ST14, ST3GAL2, ST3GAL3, ST3GAL4, ST7, STAG1, STARD10, STARD3, STAT1, STAT3, STEAP1, STIM1, STK11, STK17B, STK24, STK25, STK3, STMN3, STN1, STRADB, STRN, STRN3, STX17, STX8, STXBP4, SUCO, SUFU, SUGP2, SULF2, SUMF1, SUMO2, SUN1, SUPT20H, SUPT3H, SUPT6H, SUPV3L1, SUSD6, SVIL, SVIP, SWAP70, SYMPK, SYNE1, SYNJ2, SYNRG, SYT14, SYT7, SYTL3, TADA2A, TAF15, TAF1C, TAF2, TAF3, TAF4, TAF5L, TAF6L, TAF8, TANC1, TANC2, TAOK1, TARBP1, TAS2R14, TATDN1, TATDN2, TAX1BP1, TBC1D1, TBC1D13, TBC1D17, TBC1D2, TBC1D22A, TBC1D30, TBC1D31, TBC1D8, TBCA, TBL1X, TBL1XR1, TBX18, TBX4, TC2N, TCF12, TCF3, TCF7L1, TCP11L1, TEAD1, TEAD4, TEDC2, TENM2, TENM4, TENT2, TENT4A, TERT, TES, TESK2, TET3, TEX2, TEX29, TFB1M, TFDP1, TFEB, TGFA, TGFB1, TGFBR2, TGIF2, THADA, THAP12, THAP3, THBD, THEM6, THOC2, THRA, THRAP3, THSD4, THSD8, TIAL1, TIAM1, TIAM2, TICAM1, TICRR, TIMELESS, TIMM17A, TIMM23, TKT, TKTL1, TLK2, TM2D2, TM9SF3, TM9SF4, TMA16, TMBIM4, TMC6, TMED10, TMED8, TMED9, TMEM117, TMEM123, TMEM126A, TMEM127, TMEM131L, TMEM134, TMEM135, TMEM14A, TMEM156, TMEM170A, TMEM179B, TMEM181, TMEM182, TMEM184B, TMEM223, TMEM230, TMEM245, TMEM248, TMEM25, TMEM255B, TMEM259, TMEM38B, TMEM41A, TMEM60, TMEM68, TMEM87B, TMEM94, TMEM9B, TMLHE, TMPRSS2, TMX2, TNFAIP8, TNFSF10, TNIK, TNIP1, TNK2, TNPO2, TNRC18, TNRC6B, TNRC6C, TNS3, TOB2, TOM1L2, TONSL, TOP1, TOP3B, TOPBP1, TOPORS, TP53, TP53BP1, TP73, TPD52, TPD52L1, TPK1, TPM3, TPM4, TPST1, TPX2, TRABD, TRAF2, TRAF3, TRAF4, TRAK1, TRANK1, TRAP1, TRAPPC8, TRAPPC9, TRHDE, TRIM14, TRIM29, TRIM44, TRIM52, TRIO, TRIOBP, TRIP12, TRIT1, TRMT10C, TRMT11, TRPC4AP, TRPM2, TSEN15, TSFM, TSPAN1, TSPAN14, TSPAN15, TSPAN2, TSPAN3, TSPAN4, TSPAN5, TSPO, TTC12, TTC21A, TTC27, TTC3, TTC39C, TTC6, TTC7A, TTI1, TTK, TTLL3, TTLL7, TUBA1C, TUBD1, TUBGCP3, TUFT1, TULP3, TULP4, TUT4, TWNK, TXLNG, TXNL4A, TXNRD1, TYRO3, TYW1, TYW3, U2AF2, U2SURP, UBA1, UBA2, UBA3, UBAC2, UBAP1, UBASH3B, UBE2D2, UBE2D3, UBE2E1, UBE2G1, UBE2L3, UBE2M, UBE2R2, UBE2S, UBE3A, UBE3C, UBE4B, UBFD1, UBN1, UBQLN4, UBR1, UBR3, UBR4, UBR5, UBTD2, UBXN4, UBXN7, UCK1, UCK2, UGGT2, UHRF2, ULBP1, ULK1, UNC13C, UNC45A, UNC80, UNK, UPF2, UPF3A, UQCC1, UQCC5, UQCRC1, USF3, USO1, USP10, USP12, USP16, USP3, USP32, USP34, USP36, USP39, USP4, USP42, USP43, USP48, USP49, USP54, USP6NL, USP7, UST, UTP18, UTRN, UVRAG, VAPA, VASP, VAV2, VCAN, VCF1, VCL, VCP, VEGFA, VMP1, VPS13D, VPS18, VPS35, VPS35L, VPS37A, VPS37B, VPS45, VPS53, VPS54, VRK2, VSTM2L, VTI1A, VTI1B, VWA2, VWC2, WAC, WARS2, WASF2, WASHC2A, WASHC5, WASL, WBP1L, WDFY3, WDHD1, WDPCP, WDR43, WDR45B, WDR55, WDR62, WDR70, WDR82, WDR90, WFDC2, WIPF2, WIPI1, WIPI2, WNK1, WNK2, WWC2, WWOX, XAB2, XPO6, XPR1, XRCC5, XRCC6, XRRA1, XXYLT1, XYLB, YAP1, YBX3, YDJC, YEATS2, YEATS4, YES1, YIPF1, YTHDF1, YTHDF2, YWHAB, YWHAE, ZBED8L, ZBTB17, ZBTB2, ZBTB20, ZBTB24, ZBTB40, ZBTB44, ZBTB5, ZBTB7A, ZC3H15, ZC3H3, ZC3HAV1L, ZCCHC10, ZCCHC14, ZCCHC7, ZCCHC8, ZCCHC9, ZDHHC16, ZDHHC17, ZDHHC20, ZDHHC21, ZDHHC5, ZDHHC7, ZFAND3, ZFP36L1, ZFP62, ZFP64, ZFR, ZFTA, ZFTRAF1, ZFYVE27, ZFYVE28, ZFYVE9, ZGPAT, ZHX1, ZKSCAN7, ZMYM2, ZMYM4, ZMYM6, ZMYND11, ZMYND8, ZNF106, ZNF121, ZNF136, ZNF140, ZNF148, ZNF217, ZNF227, ZNF253, ZNF256, ZNF263, ZNF266, ZNF292, ZNF3, ZNF331, ZNF362, ZNF404, ZNF407, ZNF438, ZNF443, ZNF445, ZNF454, ZNF461, ZNF486, ZNF516, ZNF519, ZNF526, ZNF532, ZNF57, ZNF580, ZNF581, ZNF592, ZNF605, ZNF609, ZNF628, ZNF644, ZNF654, ZNF670, ZNF680, ZNF7, ZNF706, ZNF71, ZNF738, ZNF766, ZNF787, ZNF79, ZNF827, ZNF83, ZNFX1, ZNG1A, ZNG1F, ZNRF1, ZNRF3, ZRANB2, ZSCAN22, ZSWIM4, ZWILCH
